Paper: PMC7938316
Gene lists read by software from the paper's tables and supplementary files (Rummagene). Names were converted to human gene symbols, whatever the organism studied; row order is not kept.

Column: Table_2.xlsx-Sheet1-UP-181
Caption: co-up/downregulated genes associated with the different score groups (N = 183, Figure 2B , **Supplementary Table S2**)  The list of 183 DEGs  Click here for additional data file
Genes (178): AAK1 ABCA1 ABI3BP ACSL1 ACVRL1 ADA2 ADAMTS2 ADGRE2 AIF1 ALDH1A1 ALDH2 ANTXR2 ANXA1 ANXA4 APOC1 ARHGAP18 ARSD ATXN1 AXL C1QB C1S C1orf162 C3 CCL2 CCL5 CCL8 CCR1 CCR5 CD163 CEBPB CEBPD CHST11 CLEC7A CMPK2 COXFA4L3 CPM CRY1 CSF1R CSF3R CTSB CTSD CTSK CXCL12 CXCL13 CYP1B1 DAB2 DDX60L DEPP1 DKK3 DMXL2 DOCK4 DPYD DSE DUSP4 EPAS1 EPB41L3 EPSTI1 FBXO32 FCER1G FCGR2A FCGR2C FCGR3B FCHO2 FGL2 FMNL2 FNIP2 FOSL2 FPR1 FYB1 GAS2L1 GAS7 GASK1B GBP1 GIMAP1 GIMAP7 GLIPR2 GLUL GNAQ GPR137B GPX3 GSN GUCY1A1 HAVCR2 HNMT HS3ST3B1 IFITM3 IL13RA1 IL7R ITGAM ITGAX ITGB2 ITPRIPL2 KCNMA1 KCTD12 KLF3 KLF9 LAIR1 LAMB1 LAMP2 LAMP3 LATS2 LCP2 LEPROT LGALS3 LGMN LPAR1 LPCAT2 LST1 MAF MAFB MCTP1 MGAT4A MICAL2 MITF MRC1 MS4A6A MS4A7 MT1E MT1G MT1H MT1HL1 MT1X MXRA5 MYOF NFIC NIBAN1 NOTCH2 NPL NRIP1 NUPR1 PAM PARVA PLSCR1 PLXDC2 PLXND1 PNKD PRKCH PRRX1 PTPRM PTTG1IP QKI RAB31 RASSF4 RBM47 RBPMS RIN2 RNF130 RTN1 RUNX2 S100A11 S100A8 SCARB2 SERPINA1 SERPING1 SHTN1 SLAMF8 SLC1A3 SLC39A8 SMCO4 SNX9 SOCS3 SPIDR SPRED1 SPSB1 STOM TCF7L2 TCIM TFEC TFPI TGFBI TIMP1 TIMP2 TLR2 TNFRSF1A TNFSF10 TNFSF13B TYROBP VSIG4
